Gene lists read by software from the paper's tables and supplementary files (Rummagene). Names were converted to human gene symbols, whatever the organism studied; row order is not kept.

Genes (132): AK1, ARFGAP3, ATXN10, BAG2, BAZ1B, BBS4, BNIP3, BPNT2, CALM3, CALU, CAMK2D, CAPZA1, CBX3, CDCA2, CDV3, CEP131, CETN2, CHCHD3, CHMP4B, CIAPIN1, CKB, CMPK1, CRKL, CTBP1, CTSA, CTSC, CTSD, CTSZ, DAD1, DCAF5, DHX38, DMAP1, DYNLT1, EEF1E1, EFHD1, EHMT1, ELOVL2, EMC1, FKBP15, FLNB, GAA, GAMT, GATAD2B, GATD3, GNS, GOLGB1, GRN, HNRNPK, HSBP1, HSPA6, HSPB1, HUWE1, IGF2R, INTS1, KRT18, LRRFIP2, LRSAM1, MMP24OS, MPST, MTUS1, MYO19, NDRG1, NDUFA5, NPC2, NSFL1C, NUBP2, NUDC, NUDT5, NUMA1, NUP210, NUP62, OSBPL9, PAF1, PCNA, PDIA6, PDZD8, PFDN5, PGAM1, PIK3R2, PLEC, POLR2C, PPA2, PPIA, PPP2CB, PRDX3, PRDX5, PSAP, PSPC1, RANBP1, RHOT2, RPLP2, RTRAF, SAE1, SERPINE2, SF3A3, SHTN1, SKP1, SLC2A1, SLC35D1, SMARCC2, SMCR8, SNX12, SNX7, SNX9, SRR, STAM, STX3, STX4, TBC1D4, TDP2, TIPRL, TKTL1, TMCO1, TMEM109, TNRC6A, TOM1L1, TPP1, TRIM25, TRIOBP, TSLIG3B, TTC4, TXLNG, TXN, UBE2D2, UBE2L6, UTS2, VCP, WDR37, XTBD1, YWHAE, YWHAQ, YWHAZ
Column: gkag073_supplemental_file.docx-1-Table_S2_Significantly_enriched_proteins

Paper: PMC12887538
